Paper: PMC4891818 (part 1 of 4)
Source: Rummagene, which extracts columns of genes from supplementary tables. Genes are given as human symbols even where the study used another organism, and not in the table's order.

Column: srep27114-s4.xls-Overlapping_proteins-Unnamed_1
Caption: Supplementary Table S3
Genes (20): HSPG2, PFN1, ARHGAP21, CDH1, CTNNA2, ACTB, UBB, PLEKHA6, CTNNB1, CFL1, CORO1C, VPS35, CCNA2, PHB1, VPS26B, CDC37, P4HA2, SLC22A8, COPS2, VCP

Column: srep27114-s4.xls-Overlapping_proteins-Unnamed_4
Caption: Supplementary Table S3
Genes (34): DSC3, CDH1, ERC1, MARK3, PKP4, SPTBN1, PLEKHA6, ERBIN, EPHA2, TFRC, MARK2, SCRIB, VPS13B, PSEN1, ARVCF, LYZ, PKM, TMED10, CTNNB1, VBP1, TPD52L2, CTNNA3, NHSL3, TJP2, VASP, ARHGAP21, CTNND1, PHB2, DSG2, DLG1, JUP, CTNNA2, CTNNA1, PFN1

Column: srep27114-s4.xls-Overlapping_proteins-Unnamed_7
Caption: Supplementary Table S3
Genes (60): JUP, PFN1, IQGAP1, YWHAB, DSC3, TJP2, VAPA, KIAA1671, HSPA1A, SACK1H, NUDC, ERBIN, ARHGAP21, YWHAE, PRDX6, CTNNB1, FSCN1, VCL, RPL29, PLEKHA6, UTRN, DLG1, ARVCF, PARK7, PKP4, HCFC1, ANXA1, VASP, TRIP6, ERC1, MARK2, ARHGDIB, PKM, CTNNA2, SFN, FLOT1, CTNND1, CTNNA1, CORO1B, NHSL3, DAAM1, TBC1D10B, GAPVD1, ABI1, SPRED1, CDH1, SLC9A1, MARK3, EPHA2, FAM110A, SPTBN1, WASF2, FAM110C, FLNB, DLG5, CCNB2, DAB2IP, TPD52L2, DSG2, TLN1

Column: srep27114-s4.xls-Overlapping_proteins-Unnamed_10
Caption: Supplementary Table S3
Genes (37): ARHGAP21, ANXA1, DLG5, ABI1, PFN1, ERBIN, UTRN, SPTBN1, FAM110A, PKM, DLG1, CTNNA2, CTNNB1, PKP4, FAM110C, SFN, TLN1, NHSL3, TJP2, TPD52L2, CTNND1, DSG2, NUDC, JUP, KIAA1671, VCL, DAB2IP, ARVCF, CORO1B, TRIP6, MARK2, MARK3, WASF2, CDH1, RPL29, PLEKHA6, CTNNA1

Column: srep27114-s4.xls-Overlapping_proteins-Unnamed_13
Caption: Supplementary Table S3
Genes (6): CTNNB1, ARHGAP21, PFN1, PLEKHA6, CDH1, CTNNA2

Column: srep27114-s5.xls-CTNNA1-symbol
Caption: Supplementary Table S4
Genes (561): RIN1, HNRNPR, GAPDH, LAMA3, RPS7, XRN1, PRDX1, RPL15, CKAP4, PGAM5, LAMA5, PARP4, SLC25A11, SERBP1, CDH3, RPL35, RBM8A, CTSB, HSP90AA1, RTN4IP1, RFC2, GSTP1, LDHB, ZC3H8, RPS3, RAB18, RPL24, RPS2, DDX6, SNRPC, BAG4, RPS6, ESYT2, CCDC171, DYNLL1, EPRS1, KRT17, CYFIP1, MVP, SRPK1, EEF1A1, KYAT3, PRKDC, RPL23A, RBM6, HSPA8, RPL34, SF3B6, ACTL6A, MRPL1, FMR1, SLC25A4, G3BP2, MRPL11, CHLSN, SF3B1, LARP1, SMARCD2, TFG, RPS19, F13B, FAM120A, SSR4, NCBP2, RPS28, HNRNPM, IVNS1ABP, EIF2AK2, MACF1, ARHGAP21, DDX55, RBMS2, KRT10, TUBB4B, HNRNPD, CDKN2AIP, AMPD1, DAZAP1, H1-2, RPL26L1, SSBP1, ELOA, MDH2, RMP64, XRCC5, TRA2A, RANBP9, PRPF19, SLC25A1, H1-10, ATXN2L, RPL7A, ARID1B, RPLP1, CTNND1, EIF2S3, ACTBL2, STAU1, NUCLEOLIN, ELAVL1, G3BP1, POLR1C, UQCRC2, PARP1, EIF4A3, ABCB10, ALDOC, PRRC2C, SRSF9, GPATCH4, KRT24, HSPB1, MAP7, GNL3, MTDH, ILF2, PSEN1, LARP7, NCKAP1, MGST3, IGF2BP2, XPO1, LAMB1, ERBIN, MYO1C, MARK2, RRS1, LUC7L2, KRT76, SCAMP3, DNAJC9, WDR6, RPL14, RPS27, RPS4X, NOP16, DHX57, SRRT, SSH1, MRPL12, CAD, TUBA1C, GLYR1, DDX3X, DHX15, SNX9, EIF3A, RPL27A, RPLP2, HP1BP3, SMARCE1, KRT6B, NONO, H1-5, SNRNP70, MRPS23, UBAP2L, SEC23B, PDHB, ATP5F1B, MRTO4, IGF2BP3, PTDSS1, HNRNPL, RPS15A, LGALS3BP, HSP90AB1, HSPA9, EEF1A2, RPL23, RPL18, PTDSS2, TIA1, LAMB3, RPL19, PURB, TUBA4A, PABPC4, NPM1, USP10, ABCF2, HNRNPA3, RACK1, GTPBP4, RBM34, ASPH, TIMM23, AGO2, MOV10, NUBPL, RPL3, EIF3M, SLC25A22, DDX50, RSL1D1, KNOP1, CPT1A, APC, PCBP2, AP2A2, PPP1R15A, TUT4, CAVIN1, RBM7, EIF6, LAMC2, EEF1B2, GRSF1, DPF2, LSM12, HSPA4L, EXOSC2, PURA, SF3B2, CPNE2, SQOR, PPIA, YWHAG, KRT5, LARP4B, YWHAZ, TOP1, PKM, TUBB3, ATP5MK, AP2A1, U2AF1, RPS10, KRT85, SNRPF, SNRPD3, H2BC21, OSTF1, RPS24, RAB34, TUBB1, ATAD3A, HSD17B12, NIFK, UPF1, MRPS5, EIF3F, SYNCRIP, PRKRA, POLR2E, RPS25, RPS5, RPL31, LRRC59, TSLIG3A, SF3B4, QDPR, IQGAP1, KPNA3, LRPPRC, RUVBL1, TIMM50, H2AC1, PTBP1, KRT16, STRAP, EWSR1, SFXN1, ADAR, YME1L1, TRIP12, SRSF2, PRSS3, KRT9, RPS13, DDB1, PABPN1, PDIA6, MRPS28, SLC25A3, EIF3B, SMARCC2, RPL36, STRBP, NAT10, CLTCL1, RTRAF, KRT75, PLEKHA7, ACTA2, LARP4, RPL10A, IGF2BP1, ZFR, TUBB, NCBP1, KIAA1217, SLC7A5, RPN2, CDC42, HSPA5, H1-1, SRSF6, SRSF5, NCBP3, SHFL, ATP5PO, HNRNPC, MRPS27, HNRNPUL2, TSLIG3B, HNRNPF, HADHA, RBM42, KRT13, YTHDF3, FASTKD2, RPL27, DDX54, NUSAP1, EIF3L, ATP5F1C, SNRPB, DUSP23, IFI16, RPL22, YBX3, SNRPN, RPL13, SRP14, EML3, PYGB, ARF4, RPS15, MGST1, H1-0, SEC63, TECR, TBL2, RPL35A, CAV1, P4HB, PNPT1, ARID1A, ILF3, PES1, C1orf35, TNRC6B, RPL37A, WDR5, LGALS1, RPS11, AP2B1, TRIM25, MRPL22, PRP4K, HSPA4, TRIM29, RPL12, PKP4, SF3B3, RPN1, RBMXL2, TNRC6A, CDH4, NSUN2, NKRF, CLTC, SNRPD2, MRPS7, CTNNA2, RUVBL2, TUBB6, RSL24D1, DHX36, PYM1, PFKP, KRT2, SLIRP, DHX30, ANXA2, HNRNPCL1, PSMC4, MRPS21, DNAJB12, FXR1, AGO3, ARF1, ALYREF, RPL30, KRT14, RPL9, NTPCR, DLG1, NUFIP2, KRT1, SSR1, MTREX, RPS14, DDX5, TUBA1A, SMARCA4, SPTLC1, BYSL, SRPRB, FUS, MATR3, PLEKHA5, MYBBP1A, FLG2, RPL38, HNRNPA0, TIAL1, ANKZF1, ABCF1, UGGT1, DDX21, RPL28, RPS8, TRA2B, MCM7, XRCC6, SRSF1, NQO2, DNAJA3, MRM3, CTTN, ZCRB1, ATP2A2, SLC25A6, CDH2, VWA8, JUP, HNRNPU, CKAP2L, AGO1, FXR2, DSP, SRSF10, DNAH12, ARVCF, RFC1, RPS3A, SNRNP200, SNRPE, TAF15, HNRNPH3, NAP1L1, HNRNPA2B1, ATP2A1, U2AF2, PUF60, EIF2S1, NOP10, TCP1, TFAM, RTCB, FGFBP1, DDX17, YAE1, PRPF8, FAU, ZC3HAV1, KLF16, HSP90B1, RBMX, HSPH1, HNRNPK, ATP5F1A, RPS21, SLC16A1, NAMPT, SLC25A5, SDHA, RPS16, TSR1, ENO1, EIF3E, PHB2, DHX9, ACLY, SART3, GID8, KHSRP, SNRPD1, UBE3A, CKAP5, HNRNPH1, HSPA1L, XRN2, PAK3, RPL8, SFPQ, ATAD3B, COPS5, AFG3L2, YBX1, RPS17, PLEKHA6, KIF2A, YWHAQ, CDC5L, ACTB, CDH1, VCL, TRMT6, H2BC13, PAK1IP1, SNRPG, RPL10L, CCDC71, RBM39, CTNNB1, RFC4, DNAJC10, RPL4, CIRBP, C5, VDAC2, RPL18A, LMNA, TMEM33, PABPC1, POP1, ATP5MF, DDX1, NPEPPS, RPLP0, TUBB2A, PAIP1, UQCRQ, RPL5, PWP1, RPL13A, CCT6A, LYAR, SNRPA, SLC25A13, HNRNPDL, HNRNPAB, PCNA, CAPRIN1, ASCC3, LUC7L3, SKP1, RPL6, C1QBP, RPS9, GRWD1, EIF2S2, TRIM28, CCAR2, AP1B1, NSA2, RPS23, RRBP1, RPL11, HSPD1, FARS2, APOBEC3C, FKBP8, CTNNA3, HNRNPA1, SSB, HNRNPUL1, CTNNA1

Column: srep27114-s5.xls-CTNNB1-symbol
Caption: Supplementary Table S4
Genes (178): HNRNPH1, HNRNPK, SLC25A11, SLC25A6, VCP, CTNND1, HSPA6, UBAP2L, KRT1, UBB, RPS13, SLC25A1, RPS16, CDH1, RPL7A, HSPA1A, SKP1, RPL29, TFG, CSTA, ZDHHC17, RPL13, MYCBP2, RPS8, FUS, ALB, FTL, ANXA2, APOC3, HNRNPA1, RPL11, PSEN1, CTNNA2, JUP, RPS4Y1, RPS24, TRAPPC8, AHNAK, MYL12B, RPS27, RPL32, KRT86, CFL1, DCD, CSTB, MGST3, KRT72, SKIL, TAF15, KRT6A, RPLP1, RPS4X, RPL13A, DNAH12, EEF1A1, RPL24, APC, DSP, CDH2, HNRNPH3, ILF3, GPRASP1, LCOR, EWSR1, RPS3, LGALS1, RPL3, RPS18, KRT10, RSRC1, RPL31, DSG1, YAP1, HSPA5, KRT9, HNRNPA3, CTNNB1, YWHAZ, RPL14, ATP5F1C, CDH10, MKI67, KRT14, KRT8, RPL15, RPS3A, HSPA4L, PRDX2, RPL19, HNRNPU, KRT77, DDX3X, KRT5, DNAJC10, RPL23, PRSS3, STK3, RPL4, RPL6, IQGAP1, AP2A2, TUT4, PRDX1, RTCB, HSPA8, FLG2, RPL21, RPS7, DDX17, TUBA1B, SLC25A5, RPL23A, RPS6, RPS2, TEP1, HNRNPA2B1, PIP, POTEF, HNRNPCL1, PLEKHA6, CTNNA1, HSP90AB1, RPS20, MYH9, ATP5F1A, APBB1, ARVCF, MVP, NFKB1, HNRNPUL1, RPS14, RPLP2, RPL28, RPLP0, RPS28, RPL12, HSPA9, KRT78, HSPD1, TIAL1, CDH4, KRT6B, CCT4, RPL7, RPS25, PABPC1, KRT75, RPL18, KRT24, ANK3, SYNCRIP, CAPRIN1, CDH3, KIAA1217, TUBB, NUCLEOLIN, FLNA, KRT2, TCP1, RPL22, DHFR, PLEC, NEK9, ACTB, LRPPRC, PKM, RPS23, PKP4, DDX5, SERPINB12, TIA1, KATNAL2, KRT3, HNRNPAB, RPS9, PARP4, TXN, LGALS3BP

Column: srep27114-s5.xls-DUSP23-symbol
Caption: Supplementary Table S4
Genes (466): EEF1A1, PLOD2, TUBB1, ATP2C1, HSP90AB1, RPS3, IARS2, NPEPPS, CCT2, PSMA6, PRPSAP1, HK1, AGK, RPS2, DSP, YWHAE, CTNNA1, PON2, ANXA2, SSR1, CPVL, RTRAF, NDUFA12, DYNC1LI1, TSLIG3A, GFPT1, OPA1, IARS1, BCKDHA, ATP5ME, PDHB, TUBA4B, USP9X, ATP5MF, HNRNPH3, PFKP, SKIC2, SLC16A1, SLC38A1, ATP5PB, SLC25A11, TSEN34, PGAM5, AKAP8L, DYNC1I2, NME1, TRIP13, ATP1A2, LAMA3, SUCLA2, ATP5F1C, POLR2H, ATP5MK, TOMM40, SERPINH1, MOV10, FAR1, HSPD1, HSPA8, HNRNPK, ESYT2, TBC1D5, PABPC1, PRDX5, RPS15A, SRPRA, TMEM165, ALDOC, FAT1, G6PD, BSG, RPL12, RPL23A, GSTP1, ACADM, SLC25A12, RTCA, MSH6, ATP5PF, CPD, ACAT1, KRT10, HSPA5, CTNNB1, PSMC6, UMPS, TUBA4A, RPL19, AFG3L2, IPO5, HSPA6, CCT5, TIMM50, HNRNPA2B1, SNRPD1, COPA, YME1L1, PPM1F, TAF15, HSPB1, SHMT2, NUCLEOLIN, EGFR, RO60, TUBA1A, HUWE1, TUBB2A, ATL3, RCN2, RPL7A, IGF2R, CSNK1G2, PPP1R1B, KRT71, TFG, ARCN1, SLC25A5, DLD, APEH, PCNA, SLC7A5, TUT4, HNRNPU, CPS1, KRT76, UQCRC2, PRSS1, LBR, LDLR, RNH1, SDHB, NPM1, ACTBL2, KRT18, SLC9A1, LNPEP, CDH3, DNAJB11, TRA2B, YBX1, AZGP1, EEF1B2, MRPL4, RPS25, PFKL, ATP2A2, SEC16A, SRPRB, HACL2, XPO1, FKBP5, PPP2R1A, PSMC1, TUBB, PFKM, GCN1, ARF1, RPL15, DSG1, ITPRIP, PSMA2, KRT24, MMP14, MET, DDOST, FASN, SLC25A4, CAPRIN1, DDX5, DDX17, MARK2, RPS3A, HSPA1L, SUCLG1, YWHAG, MT-CO2, PYGB, DNAJC10, SLC25A13, RACK1, KRT6C, RPLP1, ERLIN2, DARS1, MGST3, SLC25A1, ATP5MG, RPL23, SLC1A5, HSPA4L, ADAM15, TUBB4B, EEF1A2, RARS1, ETFA, ABCF2, DPP9, CPT1A, VCP, HSPE1, JUP, RPL6, CNNM4, ATP1A3, NDUFV3, DNAJA1, ACOT8, MLEC, TUBA1C, TMX3, TXN, SQOR, ATXN10, TMED2, PSMA1, CTNNA3, RPN2, PSMD2, LGALS3BP, KRT2, EXOC4, PGRMC1, KRT75, SKIC8, RMDN3, GART, HNRNPH1, RPL38, HM13, TOR1AIP2, C1QBP, XPOT, AIMP2, FARSA, FLG2, CYC1, ALG1, CCT6A, DDX3X, NAMPT, AHNAK, RUVBL2, MYL12B, ZNG1B, EDEM3, DDX19B, KRT6B, RPL24, HLA-E, MCU, PHGDH, TUBB6, RPS10, KRT13, NCLN, SKIC3, CFL1, PCBP2, STRAP, SDF2, TUFM, HSPA9, PDHA2, UGDH, YIPF5, KRT1, SEC23B, HSD17B12, DSC3, GSN, NHLRC2, HSPA4, TIMM21, ACSL1, CISD1, ACLY, PKM, FLNB, SLC25A6, AIMP1, SLC38A2, ACTB, PSMD14, PDXK, CAPN1, TOMM22, TTN, VWA8, CTNND1, GLT8D1, RPS6, CCDC47, DSG3, ATP1A1, GANAB, RIC8A, STOX1, YWHAZ, P4HB, GRWD1, ATP5PD, SFXN1, ENO1, STOM, NDUFS1, PPM1A, CSE1L, PSMD5, PRSS3, SSR4, DYNC1H1, KRT7, QDPR, PPP2CA, BABAM1, YBX3, SNRNP200, HNRNPAB, ACSL5, RPN1, DNAJA2, RPL22, VAT1, SNRPF, UBXN8, DDX1, KRT78, PRDX6, MYH9, CKAP4, COXFA4, DOCK3, LDHB, CCT3, BAG4, RPL18, CR2, PSMB2, FAT2, CIAO2B, RPS8, RPL27, DUSP23, ACTA2, KRT5, SLC25A3, TCP1, IRAK1, RUVBL1, ACSL4, PC, EPCAM, HSP90B1, YWHAQ, PDIA4, HSPH1, KRT14, SLC16A3, ALDH1L2, NDUFS3, RPS27, ATP5F1B, SCO2, CAD, HSP90AA1, SDHA, AASS, RPS14, MVP, C5orf15, FAF2, PRKDC, NDUFV2, PSMD3, ERBB4, KRT80, TBC1D9B, PTPRF, RPL14, ERLIN1, TTC27, RPLP0, HNRNPUL1, RAB34, UNC45A, LRPPRC, DNAJA3, ACACA, RPL4, MYO1B, STT3A, LMNA, ATP5F1A, CCT8, SLC25A22, RPLP2, KRT16, ABCB6, MCCC2, UQCR10, POLDIP2, SUCLG2, TKT, SYNCRIP, TUBB3, PRPS2, EPRS1, MAP2K3, CANX, MSH2, PRDX4, KRT9, COPG1, RPL9, RARS2, RPS24, FDFT1, MSMO1, NTPCR, TSEN2, PTPN12, PSMA7, DDX39A, PPP2R2A, PLEC, RTCB, CUL1, PSMC2, EHD4, SCAMP3, DNM2, SFXN3, ATP5PO, KIAA1217, EEF2, PPT1, PSMC4, COPB1, DPP8, AIFM1, ATP2A3, PSMA5, PSMD1, DDB1, ATP2B1, DCD, ARF4, ITGB4, ASPH, DDX19A, MCM7, GLUD1, KARS1, UGGT1, COX7A2, TGM1, SSBP1, TMCO1, EVL, ATP2B3, HNRNPF, ATP2A1, U2AF1, COPB2, HFE, CTPS1

Column: srep27114-s5.xls-ACP1-symbol
Caption: Supplementary Table S4
Genes (704): RPS7, ALDH18A1, TKT, NONO, ACTN4, TFG, RAB1A, ANXA11, RFC4, H1-10, RPN1, AHNAK, HNRNPC, MRPS27, TNN, RPL28, RPL35, RPS6, PPIA, TUBB4B, ENO1, TUBAL3, ACTR2, RPS27, PSMB3, LPP, MSH6, LYAR, MDH2, VARS1, RPS3A, ACSL1, SRSF7, H2BC21, H1-0, SNX9, CHCHD3, EEF1A2, EEF1G, HSPA4L, TMX3, STRAP, YWHAG, HNRNPF, RPS2, RPS14, AIMP2, TMEM33, RNH1, DSG3, SNRPB, PPP1CC, SART3, KARS1, ATP5F1C, CTNNB1, KRT7, TJP2, DBT, RSL1D1, MACF1, CDC42SE2, PNPT1, RCN2, SEC16A, PLEC, RPL15, NUFIP2, TUBA1A, RPLP1, PRMT1, MYBBP1A, EIF5A, RPS15, PPA1, KRT15, DDX21, VWA8, DHX30, ACSL3, SFN, NAMPT, SNRPC, OTUB1, AGO3, PSMC6, HNRNPU, PSMC1, PYGB, PLOD3, HNRNPM, HSD17B12, GFPT1, RPL23A, AMPD1, MT-CO2, CLTCL1, CSDE1, OFD1, HSPD1, YBX1, GANAB, MRPL47, MCM3, SF1, EIF2S1, RPL9, YWHAQ, RPL10, MAOA, ACOT9, AP2M1, RPS23, HNRNPH1, GPATCH4, COTL1, KRT1, IQGAP1, CCT7, ARF1, STRBP, LAMC2, BCKDHA, RPL23, SRP14, GAPDH, MYO1B, RPS21, SSB, PABPN1, ACADVL, UQCRC2, VDAC1, PARP4, RDX, NDUFS2, RPN2, SFXN1, PTPN1, PSMD14, LAMB3, CDS1, VIM, RBMXL2, DNAJA1, RPS8, SEC23B, COXFA4, DHX15, AIFM1, CIRBP, SF3B4, PRMT5, LARP4, GNL3, KRT6A, MSN, LDHA, TBL2, ACTA2, EIF3A, SRPK1, RPL26L1, DPM1, SLC25A4, RPL37A, SDHA, RPL18A, UGGT1, CTPS1, BAG4, H1-1, RPLP0, PSMC2, DSP, MYL6B, TOMM40, SMARCB1, SLC16A3, MRPL21, DHX57, HNRNPR, SNRPD2, THBS1, PDIA6, TIMM23, RPS9, HSP90AA1, RPS24, DHX36, KRT8, HSPE1, PSMD4, RPL13, MICOS13, CCT8, TMOD2, LSM12, U2AF2, TMC1, SNRPA, ANGPTL4, POLR2E, MAT2A, DYNLRB1, PSMD2, XRCC6, LGTN, TMEM165, RPS20, FLNA, SF3B3, RUVBL2, ACLY, PSMA7, KHSRP, RPL38, RPL36, WRN, NPM1, ATP1A1, PGAM2, LDHB, HNRNPD, MYH9, SLC25A1, TRA2A, PA2G4, GSTP1, PRDX5, KRT6C, LGALS3BP, KRT16, RPL13A, PON2, TRNAU1AP, RBMS1, EIF3K, VCP, STAU1, DDX17, PPP2R1A, DLD, GLUD1, HADHA, XRN2, TUBB3, PEBP1, DDX1, SERPINB5, ATP1A2, TTN, GCN1, HNRNPCL1, FXR2, SUCLG1, RAD54L2, DAZAP1, RBM3, RPS4X, ATP2A1, IGF2BP2, FAM120A, RRBP1, MRPS35, EPRS1, RPS25, PHKB, TARS1, PSMC3, TUBB2A, PDHA1, ASCC3, CFL1, QDPR, NHSL3, MYH14, RPL18, CAV1, EIF2AK2, TEP1, TRA2B, EEF1B2, SERPINB6, ARID1B, MYL9, G3BP2, PNPLA6, SQOR, PURA, ELOC, DYNLRB2, PRDX1, ACAT1, ITGB4, C1QBP, RUVBL1, LAMA3, TSLIG3B, ACTB, GFPT2, TUBB6, PSMD1, HNRNPH3, LARP4B, TIMM50, SLC25A6, SLAMF8, PPP2R1B, AP2A2, PRPF19, RTRAF, MRPL12, SLC25A13, RARS1, VCL, UQCRB, RPL31, MTDH, AGO2, FLNB, EIF5B, PSMD11, COPB1, EEF1D, LONP1, RPS16, DDX5, TXNL1, RPL14, PDXK, HADHB, ATP5PD, RMDN3, KLHL12, NCBP1, TIAL1, NMT1, ATL3, SLC25A11, PTPN23, SNRPF, RPL12, BAG2, KRT5, CAPN2, ILF3, TUBB, CTNNA1, ABCF1, CHLSN, MVP, KRT75, EIF3F, CAVIN1, FLG2, VDAC2, CAND1, PYM1, NSUN2, SCARB1, PRDX4, SSBP1, USP10, SFPQ, HSPA8, DLAT, TUBA4A, ERP44, POP1, KRT2, SF3A1, SCAMP3, SF3B6, IARS2, NAP1L1, CAPRIN1, RBM39, IFI16, CHCHD4, PREP, EIF3M, RPS19, SYNCRIP, RACK1, FMR1, WWP1, DUSP23, UBA1, CCT5, DSTN, RPL22, SLC25A10, TUBA1C, DDB1, RPL5, SMARCC2, FRG1, SEC23A, FN3KRP, TIMM13, CCT6A, IGF2BP3, ERLIN1, UBAP2L, PLOD2, GUCY2C, RPS27L, KIAA1217, RTCB, TFAM, MRPL37, SRSF1, HSPA1L, PARP1, CCT3, PCBP2, PPP1R15A, SND1, SOX15, SSR4, IMMT, VPS4B, RPS17, SNRNP70, S100A16, S100A10, LRPPRC, SRSF5, TAF15, PGAM5, CANX, YTHDF1, PPP2R2A, MAPK1, CLTC, RBBP6, EIF4A3, AP1B1, PRKDC, MRPS22, CALR, GFM2, PLOD1, PPIB, SNRPG, ENO2, LUC7L2, RPL27A, ELAVL2, NTPCR, RPL10L, ANXA1, ITGA6, EIF3L, CCT2, ARF4, TUFM, RPS5, MYO19, EXOSC2, PFN1, PSMD5, RPLP2, PDHB, PARP14, CAD, LMNA, ILF2, IGBP1, PLAT, PRPF39, FAU, HNRNPL, NIFK, ASPH, PKP3, TRIM29, TARDBP, ANXA2, RHOT2, SERBP1, SUPV3L1, AGO1, PSMD3, XRCC5, GRSF1, RPL8, KRT71, RPL3, PFKP, RPL7A, TFB2M, TRIM28, DYNC1H1, HNRNPA1, GART, ATP5F1B, COPA, FUS, AP2B1, LUC7L3, YWHAE, PTBP1, MAP7, MKI67, SLC25A12, ATP5PO, YBX3, NDUFS3, UPF1, HNRNPK, PRDX6, PHB2, HSPA9, HNRNPUL1, PDIA3, HNRNPAB, RPL11, ATP2A2, TNS4, NOP56, TUBB1, COPB2, DNAJC10, TOP1, SLC1A5, GSN, HSD17B10, DHX9, MRPL11, RBM8A, CTNNA3, SLC25A5, HSP90B1, ALB, KRT10, ERLIN2, HSPA4, GEMIN5, KRT86, CNP, NUCLEOLIN, EEF2, BSG, IDH3B, CTTN, RPL24, ATAD3B, DDX3X, AKAP8L, MRPL44, HSPH1, RPL27, STOM, RPL6, SFXN3, PABPC4, HNRNPDL, SNRPE, SDHB, HNRNPA0, HSPA5, SUCLG2, RPL19, AFG3L2, GDI1, RPL35A, AHCY, KHDRBS1, ACTR1A, CNN2, PRDX2, AP2A1, ELOB, SEC24B, G3BP1, KRT24, HSDL2, EIF2S3, CAPN1, EIF4G1, SCO2, SNRPD1, PUF60, ALYREF, ATP5F1A, MYO1A, HARS1, MATR3, KRT13, LARP1, PPAN, HSPB1, KRT18, NME3, PABPC1, ANXA4, HNRNPA2B1, HP1BP3, MYL12B, BCAS2, KRT85, TNRC6B, USP9X, TXN, MGST3, KYAT3, APOBEC3C, RNMT, PGK1, CSNK1A1L, GOT2, IMPDH2, MOV10, DDX6, P4HB, CDC5L, SSR1, SNRPD3, PCNA, AHNAK2, PARK7, RPL4, ACOT8, YWHAZ, MCCC2, DCTN4, RPP30, BABAM1, SRSF3, CSTB, EPPK1, SLC25A3, MTHFD1, POLR1E, TOMM22, SLC16A1, CPNE2, ATP5MF, KRT3, GPI, TAGLN2, SRPRB, JUP, EEF1A1, HSP90AB1, GAS2L2, DNAJA2, ACTR3, EIF2S2, ALDH1A3, MSI2, DAP3, BHMT, TRMT1L, FASN, PRDX3, H1-5, PDIA4, ATAD3A, RAB34, GCDH, RBM34, DARS1, FLII, MAP7D1, LGALS1, GABRR3, RPS3, ELAVL1, MAP2K3, EWSR1, RPS28, RPS13, ACTN1, PKM, TSLIG3A, KRT17, H1-2, RPL10A, DNAJC9, SMARCA4, ALDOA, LTV1, PPP6C, SNRNP200, RPS10, KRT6B, KRT9, RPL30, RBMS2, CDC123, MYO6, SLC7A5, S100A14, RPS15A, PCBP1, HNRNPA3, CDC42EP1, TCP1, ACP1, PSMC5, ACTBL2

Column: srep27114-s5.xls-ACP2-symbol
Caption: Supplementary Table S4
Genes (593): YBX3, ALB, RPS19, HNRNPA3, RBM10, HNRNPF, PURB, CAPRIN1, ATP1A2, U2AF2, DDX41, CSDE1, ZCCHC8, ANXA2, NUMB, YWHAE, TUBB3, EIF3B, SMARCE1, YTHDC2, DKC1, TSLIG3B, PTCD1, SYNCRIP, P4HB, C8orf33, TOP3A, SRSF3, MRPS25, PWP1, TIMM50, DLAT, EPB41L5, RPL11, ENO2, EFTUD2, WDR5, PDIA6, HP1BP3, PUF60, SRRT, LARP4, PRMT5, IGF2BP3, HNRNPA2B1, RPS5, KRT6B, TFAM, ARF4, RPL31, RBM5, ACTBL2, NHP2, HSP90AA1, DDX5, ATAD3B, SEC24A, TTN, PDHB, NOL9, PGAM5, MYO6, TECR, TSLIG3A, RARS1, TUBB6, TUBB4B, CHLSN, RPS4X, APOBEC3C, CKAP4, MRPL22, SLC25A11, NOP56, CAVIN2, SNRNP70, PARP4, MRPL23, GAR1, RPS3A, BAG4, RUVBL2, FXR1, TIA1, CLTCL1, TSR1, ABCF2, SEC23B, AP2M1, VCP, SRP72, PARN, EIF4G1, RFC2, TRMT6, RPL15, RPL23A, MOV10, CDC5L, G3BP1, RPL14, SND1, KRT16, YBX1, ZCRB1, ILF3, ATP1A1, PYM1, RRP1B, H2BC21, RPL10A, SMARCC1, RPS24, RPL36AL, POP1, TAF15, PNPT1, RRBP1, SF3B3, TFB1M, AP1B1, HSPB1, SUPV3L1, NUDT21, TUBA1C, AGO2, RPL35, DNAJB11, HNRNPU, SF3B6, DNAJC10, MYH10, HNRNPH1, CCT8, FUS, ERLIN1, MYL12B, KRT7, ELOA, STAU1, RPL24, AP2A1, RPS7, EIF2S2, UGGT1, DAP3, WWP1, MRPS21, MRPS28, LYAR, DDX55, DNAJB1, NUCLEOLIN, CCAR2, HNRNPH3, HNRNPA0, TUBB1, CCT7, GPATCH4, SRPK1, AMFR, RBM28, DSG3, MYL6B, ERGIC1, CPNE7, KRT5, SMARCA4, RRP8, PABPC1, RPL19, ACP2, TXN, HSPA4, PFKFB3, RPL37A, NMT2, PABPN1, ASPH, IQGAP1, AGO3, EXOSC7, SMARCB1, EXOSC2, WDR6, SMARCC2, GTF3C4, NCBP1, KRT1, HSP90AB1, RPS28, RSL1D1, PCBP2, BAG5, RBM6, H1-5, USP10, RPL9, CDKN2AIP, PLAT, WDR77, SRPK3, MSI2, TRMT1L, AHNAK, YWHAG, MARK2, RUVBL1, TCP1, NOP16, PPAN, ACTB, KIF2A, FLNB, RFC1, SF3B1, RPL36, FAM120A, TRA2A, MYBBP1A, EEF1A2, PRDX6, KRT10, KHSRP, SART3, TPM3, RPS8, TUBB, HACD3, LLGL2, HSPH1, CTNNB1, PTCD3, EXOSC3, HSPA4L, DARS1, RPS10, AIFM1, HARS1, ATP5F1A, SF3B2, CAD, RNMT, RPS20, FLNA, DDX1, FXR2, ERAL1, RPS27, VWA8, SMARCA5, SRPK2, GRWD1, RPS11, MACF1, RPL8, SPTAN1, DNAJA1, IARS1, SQOR, TRIM28, EPB41L4B, SNRPD3, LARP4B, RPS15, SNRPD1, RPS27L, GEMIN5, SNRPF, PIP, RPL26L1, HSPA5, YWHAQ, HNRNPAB, PRPF19, TFG, MYL9, QDPR, TIAL1, PHAX, PURA, AHCY, CTTN, CORO1C, RPL3, CLTC, MTDH, PKM, NAT10, CTNNA1, GET4, KRT9, RPS21, ATP2A1, NUFIP2, BRIX1, ZC3HAV1, GRSF1, CPNE2, SEC23A, YTHDF1, SNRPC, LUC7L, UBAP2L, DNAJC9, MTPAP, RPL6, PRKDC, MYH9, FMR1, YWHAZ, RBM3, ATXN2L, HNRNPD, KARS1, MRPS23, NOP2, RPL13, RPL7A, DDX54, HNRNPM, LBR, TRA2B, KPNA1, TMOD3, HNRNPR, RPS23, RIOX2, HSPD1, MRPS10, RPL28, POLR2E, KRT2, ASCC1, EIF3H, CMAS, BAG2, PUM3, ELAVL1, SNRPA, NXF1, PARP1, DHX57, TIMM23, RPS14, TIMM13, SRSF1, RBM39, FARS2, MRPS27, PDXK, DHX30, SLC25A13, KLHL12, GSN, TNRC6B, SLC1A5, EIF2AK2, H1-0, MRPS31, TMEM33, ARID1A, SRSF9, LUC7L3, KRT24, DAZAP1, SERBP1, STRAP, CANX, SRSF4, SSB, RPS16, MRPS22, UPF1, ASCC3, RPL18A, HSP90B1, AKAP8L, RPS6, EEF1A1, TUFM, EIF2S1, EIF3F, ANKZF1, DSP, HSPA8, GOLGA5, DNAJA3, MRPL49, EPRS1, CIRBP, NSUN2, RTCA, DPF2, SRSF10, IFI16, KRT75, PTBP1, SRSF7, MYH11, RTRAF, HDLBP, PRRC2A, HNRNPDL, DDX27, CCSER2, SSBP1, OASL, PPIA, APOBEC3D, NONO, TOP2A, NOM1, CAVIN1, ARHGEF2, RPP38, HNRNPUL1, SNRPG, SRP14, TMX3, FAU, EIF2S3, RPS9, EIF3G, MRPS9, SFPQ, RPL27A, DHX8, DDX21, RBM34, H1-2, RPLP1, XRCC6, FASN, PRKRA, MATR3, IGF2BP2, RPS25, LARS1, RPL10L, RPL30, RPL38, SRSF2, EZR, DIMT1, AP2A2, C1QBP, PSMC3, TOP1, YTHDF3, DDX50, GTPBP10, IFIT5, HNRNPK, RPL27, RPLP2, SEC16A, RPN2, HELZ2, ATP5F1B, TRIM25, MRM3, RRP12, DDX3X, EBNA1BP2, MVP, MRPS26, HNRNPUL2, SLC25A5, KRT86, DDX31, CPSF6, POLR1C, EIF3L, RPL18, MYO1C, CCT3, TMA16, SKP1, SNX9, NAP1L1, SSR1, AGO1, DDX6, TEP1, DHX9, RPL22L1, EIF3A, SEC31A, RPS3, ITGB4, ALYREF, SNRPB, RTCB, EIF6, RBMS2, LARP1, RPS17, HNRNPCL1, EWSR1, EIF3D, RSL24D1, CCT2, HSPA9, H1-1, RPL10, RPL22, NCBP2, AKAP8, H1-10, LSM14B, DRG1, SRSF5, KRR1, NIFK, HSD17B12, RPL12, FLII, ACTA2, ACTL6A, AP2B1, EIF4E, RBM4, GNL3, RPLP0, DNAJA2, SREK1, NKRF, HNRNPA1, SRSF6, RPS13, METTL17, RPL4, GTPBP4, RPL23, CSNK1A1L, RPS2, EXOSC10, XRCC5, KIAA1217, RFC4, HNRNPL, DHX15, CDH1, DDX46, GTF3C3, ILF2, TUBB2A, SAFB2, TUBA4A, HNRNPC, RBMX, ZNFX1, PRDX1, TRMT61A, RACK1, LUC7L2, DDX24, ABCF1, SNRPD2, DDX17, G3BP2, PLOD1, NPM1, P4HA1, KRT78, RBBP4, KRT14, RPS15A, DDB1, HSPA1L, RPL5, RCN2, SLC25A3, ADAR, PABPC4, KRT71, NQO2, SNRPE, TARDBP, ARID1B, KRT13, TRIM29, SLC25A43, NOA1, FN3KRP, PRPF39, RBMXL2, DHX29, LGALS3BP, GNL2, DHX36, XRN2

Column: srep27114-s5.xls-PTPN6-symbol
Caption: Supplementary Table S4
Genes (637): RPL30, BCAS2, NAT10, IQGAP1, PRPF6, EXD2, C12orf43, SRSF2, NUCLEOLIN, KRT7, TUBGCP5, CHLSN, MRPS21, BAG4, SMARCA4, RPS3A, ATP5F1B, DDX5, TRA2B, IARS1, H2AZ2, CSNK1A1L, TNRC6C, TXN, RPL5, HSPA1L, CAV1, PCMT1, CLTCL1, PTCD3, DNAJC9, SNRNP200, GRSF1, PTPN6, RPL38, HNRNPL, PRKRA, GRWD1, KRT9, RTCB, ALYREF, PURB, P4HA1, PRPF4, LARP4, DDX17, RPS2, RRP8, LACTB, RPLP1, RSL24D1, EXOSC3, SSR4, CMAS, RFC1, ATP2A1, ANKZF1, ACTA2, IGF2BP3, SEC23B, HNRNPUL1, ELAVL1, ACAT1, CDKN2AIP, AP2B1, SRSF3, DDX46, MTPAP, RPL10, PES1, DDX23, DDX31, RPL3, HNRNPH3, NOP58, KRT1, RTRAF, PLOD3, KNOP1, NAP1L1, TBL2, ATP5PO, MOV10, TSLIG3B, CKAP4, LARP1, HNRNPCL1, AMPD1, OGT, NOP16, DHX36, RTCA, RPL19, ARAP3, CYFIP1, NVL, TERF2IP, EXOG, SSB, USP10, GTPBP10, KRT10, NPM1, SNRPE, RPLP0, PUF60, CAVIN1, SEC23A, SF3B4, KRT71, MRPL44, MARK2, ZC3H7B, SRP14, TMEM39A, SRSF5, RPL18A, PTBP1, MRPS35, GNL2, GPATCH4, RPL36, RPL11, CCT7, PPIA, HSPB1, HNRNPA1, HNRNPH1, XRCC5, EIF3B, TUBB6, SFRP1, RBM39, RPL37A, NUFIP2, YBX1, CAPRIN1, H2BC21, EIF2AK2, RPLP2, PPAN, AGO2, MRPS23, RPL26L1, MYO6, DDX1, DUSP23, DDX54, WDR3, SNRPD3, AGO1, SUB1, RPL23, SMARCC1, LRP2, CCT8, HNRNPU, TSLIG3A, MPHOSPH10, RPS20, IFI16, DHX9, NCBP2, SNRPA, SAFB2, ASCC3, AFG3L2, EIF2S1, C1QBP, RNMT, TUBA4A, SRSF1, MACF1, SNRNP70, RPS27, HSP90AA1, RGS1, C11orf58, GNL3, CSDE1, SEC24A, PDE8A, LAMA3, CHTOP, RPL27, YWHAQ, PRMT7, RPP30, TAF15, EIF4G1, RPS25, RRP1B, YWHAG, SEC31A, RBM28, SREK1, MRPS14, SART1, SRSF7, PTPN11, KRT13, QRICH2, DDX18, STRAP, NOP10, DAP3, RPL10L, PUM3, PDXK, MRTO4, FARS2, RPL14, DPM1, MAP7D1, TRMT6, RPS28, NUSAP1, NOP2, EZR, DDX3X, MRPS9, SNRPC, SNRPB, AP2M1, IFIT5, DDX50, MRPL1, RPS4X, AP2A2, TUBB, DNAJA3, DNAJB11, MRPS26, HADHA, KRT78, EIF3D, BAZ1A, RNPS1, YTHDC2, RPL24, RPS24, SMARCC2, EIF3I, AP2A1, TNRC6B, HSPA5, PABPN1, RPL22, AP1B1, SDF2, EPRS1, SNRPF, EXOSC8, FMR1, CPNE7, METTL8, BOP1, RPL28, SND1, ARHGEF2, TRMT61A, RPS15A, RUVBL1, SLC25A1, APOBEC3D, TSR1, R3HCC1, MRPL23, RPL23A, LUC7L, PPP1CB, KIF1B, FAU, RFC2, SLC25A6, ABCF2, KRT6A, DDX41, WDR12, CIRBP, DDX28, RPS5, ASCC2, NIFK, SRSF4, PKM, RPL13A, SMARCA5, EEF1B2, SRPK1, RBMXL2, FLG2, SKP1, EXOSC10, TRIP6, U2AF1, MRPL55, RPS17, NHP2, PRDX1, ELOA, BCCIP, MARK3, DDX10, SLC25A3, GAR1, RPL7A, RRS1, YTHDF3, SMARCB1, RPL6, RPS21, NEK8, MVP, KRT16, CTNNB1, DDX6, FGFBP1, RRBP1, HNRNPAB, HSD17B10, DNAJA1, PRMT5, PHF12, CCT5, HNRNPDL, DHX30, AP2S1, FXR1, BOK, PPP2CA, CCT6A, MRPS25, ZC3H18, DDX24, C8orf33, EIF3F, H1-0, ABCF1, MATR3, PYGB, KRT5, WDR82, CSTA, SERPINB6, RPL4, SLC25A5, TRIM29, RPS19, FXR2, UPF1, FUS, ANXA2, MRM3, ZNF148, ADAR, PELP1, TIA1, RPS16, EBNA1BP2, GAPDH, HNRNPD, RARS1, LUC7L3, EIF3A, MSN, RPUSD4, TUFM, HSPD1, HSPA8, CTPS1, IGF2BP2, RPS9, PRP4K, HEXIM1, NAP1L4, UPF3B, RIOX2, PRPF19, MRPL24, RBM4, RPL9, XRN2, LSM12, DDX21, HSPA4L, RBM4B, FN3KRP, MYO1C, LARP4B, PPIH, EPB41L5, SRRM2, DRG1, CAD, RC3H2, RPL13, RPS14, MRPS28, CLTA, MSI2, LLGL1, EEF1A1, PURA, PYM1, SLC25A13, KRI1, CPNE2, HNRNPM, TFAM, HNRNPUL2, ZC3HAV1, SF3B1, MCCC2, HSP90B1, EIF2S3, GBE1, HNRNPR, AGL, DUT, PCBP1, NCBP1, CPNE8, LLGL2, KIF1C, SNRPD2, STRBP, TRIM25, PSIP1, LARS1, SPATS2, KRT14, EXOSC6, CDC5L, C1orf35, HNRNPA3, TUBB1, EIF4A3, HTT, H1-10, CDK12, UQCRC2, HNRNPF, BRIX1, DHX15, PARP1, DST, PPIB, POP1, PTPN12, PABPC4, RPS3, POLR1B, EXOSC2, RPS13, FTSJ3, RPL27A, DICER1, PDCD11, RC3H1, JUP, HP1BP3, LUC7L2, PNO1, RPS23, MRPS34, MRPS15, EIF2S2, HSP90AB1, KRT6C, PPP2R2A, NSUN2, HSPA9, SF3A1, KLHL12, THRAP3, MYBBP1A, NOP56, CPSF6, TJP2, INPP4B, KRT75, HNRNPK, HDC, SUPV3L1, KIF2A, ASPH, PPA1, CPSF2, RPL10A, NEMF, SRSF6, RPS7, ATAD3B, SERBP1, AGO3, ILF3, THADA, MRPL28, SRPK2, RACK1, TFG, HSPH1, CCT3, ATXN2, KRT6B, SEC24B, LYAR, DIMT1, TUBB4B, H1-2, RPL18, STT3B, DNAJC10, HNRNPA2B1, ATP5F1A, POLR1G, SQOR, ACTB, SRRM1, DNAJA2, EXOSC7, H1-5, ILF2, COPA, SART3, EFTUD2, RDX, HNRNPC, PRPF31, RFC5, HSPA4, MRPS18B, PHAX, TFAP2A, PPP1R15A, SNRPD1, PFKP, RPL8, EIF3E, EIF3M, YTHDF1, DDX47, LGALS3BP, POLRMT, AIFM1, DPF2, NOP53, NXF1, PWP1, PARP4, EWSR1, MRPS5, NSUN5, RPL15, G3BP1, GTF3C4, PLEC, PCBP2, RPL35, SUCLG2, GTPBP4, MRPS27, MRPL47, RPS15, RPS8, EIF3K, UGGT1, DAZAP1, LRPPRC, NONO, DDX27, KPNA1, KRT24, RPL31, MTREX, TIAL1, XRCC6, EIF3H, MTDH, PABPC1, TUBA4B, RBM34, RBM10, SRP68, SFPQ, QDPR, TARDBP, FAM120A, LIG3, KRT2, MRPS2, ACACA, U2SURP, HNRNPA0, MRPL15, STAU1, MRPL14, EIF3L, SYNCRIP, EIF5B, PAIP2, TOP1, OGDH, U2AF2, LRRC47, RPF2, TUBA1C, G3BP2, PAK1IP1, MRPS22, YBX3, TBR1, EEF1A2, RPL35A, PLRG1, DSP, SLC25A23, RSL1D1, RCN2, CAVIN2, TRMT1L, MRPS7, RPS6, TRIM28, CDS1, RUVBL2, RPS10, DKC1, RPL12, GTF3C1, CLTC, SF3B3, MCAT, ACTBL2, SNRPG, FHOD1
